Paper: PMC4298731 (part 1 of 3)
Source: Rummagene, which extracts columns of genes from supplementary tables. Genes are given as human symbols even where the study used another organism, and not in the table's order.

Column: srep07857-s2.xls-SI_02_SCNA_SNP_genes_amp-genes_in_wide_peak
Caption: Supplementary InformationSupplementary tables
Genes (21): CPM INSL4 ADCY8 SNTG1 ADAR EP300 ACAN CDK4 AHCTF1 ATP5F1E AANAT CCND1 HMGCS2 TERT BMP6 ALDH3B1 PTP4A1 CANX MITF ACTB BRAF

Column: srep07857-s2.xls-SI_02_SCNA_SNP_genes_amp-Unnamed_6
Caption: Supplementary InformationSupplementary tables
Genes (19): GNA12 SCCPDH JAK2 CLTB CASP2 BMP7 RANGAP1 ALDH1A3 MDM2 ANGPT1 ACOX1 BPHL ALDH3B2 HSD3B1 CYP27B1 PHF3 FGF3 PXDNL ARNT

Column: srep07857-s2.xls-SI_02_SCNA_SNP_genes_amp-Unnamed_7
Caption: Supplementary InformationSupplementary tables
Genes (18): KIF26B PHOX2A RLN1 BCL9 DSP NOTCH2 ACTG1 LGSN GPER1 METTL1 FGF4 DBN1 SLC35E3 CDH4 ANXA13 CHRM2 TEF ANPEP

Column: srep07857-s2.xls-SI_02_SCNA_SNP_genes_amp-Unnamed_8
Caption: Supplementary InformationSupplementary tables
Genes (18): TFB2M CLCN1 ARRB1 EYS PPFIA1 ICA1 ATP6V1C1 TSPAN31 ADAM30 RLN2 F12 EDN1 BCL2A1 NUP107 BGLAP BIRC5 TOB2 CEBPB

Column: srep07857-s2.xls-SI_02_SCNA_SNP_genes_amp-Unnamed_9
Caption: Supplementary InformationSupplementary tables
Genes (16): SERPINB1 EPHA1 ZC3H7B FADD ARHGDIA SLC1A1 CHRNA4 BLM FGFR4 SMYD3 ADGRB1 CHRNB2 CCND1 LFNG PHGDH TSFM

Column: srep07857-s2.xls-SI_02_SCNA_SNP_genes_amp-Unnamed_10
Caption: Supplementary InformationSupplementary tables
Genes (15): F13A1 EPHB6 BNC1 FLT4 CKS1B COL9A3 CTDSP2 REG4 FGF19 COX6C RCL1 CD7 L3MBTL2 CAPN5 NUDT1

Column: srep07857-s2.xls-SI_02_SCNA_SNP_genes_amp-Unnamed_11
Caption: Supplementary InformationSupplementary tables
Genes (16): ZNF697 CHADL SERPINH1 ANO1 INSL6 CNST GRK6 CLK2 CYC1 AVIL CDK3 KEL FOXF2 CSE1L PDGFA CHD2

Column: srep07857-s2.xls-SI_02_SCNA_SNP_genes_amp-Unnamed_12
Caption: Supplementary InformationSupplementary tables
Genes (13): GRM6 CTSK CSTF1 PMS2 FOXC1 CSNK1D CYP11B1 CHKA CHRNA3 LTO1 NDUFB2 CD274 EEF1AKMT3

Column: srep07857-s2.xls-SI_02_SCNA_SNP_genes_amp-Unnamed_13
Caption: Supplementary InformationSupplementary tables
Genes (11): CHRNA5 CLNS1A GCNT2 CYP11B2 AK3 CTSZ CTSS SLC25A10 HK3 PRKAR1B PIP

Column: srep07857-s2.xls-SI_02_SCNA_SNP_genes_amp-Unnamed_14
Caption: Supplementary InformationSupplementary tables
Genes (12): EVPL GMDS HNRNPAB PRSS1 CYP24A1 SPATA6L AGAP2 DPYS CPT1A RAC1 CHRNB4 ECM1

Column: srep07857-s2.xls-SI_02_SCNA_SNP_genes_amp-Unnamed_15
Caption: Supplementary InformationSupplementary tables
Genes (11): EDN3 DHCR7 EEF1D HIVEP1 RPA3 CRABP1 EFNA1 CDC37L1 PRSS2 FASN HNRNPH1

Column: srep07857-s2.xls-SI_02_SCNA_SNP_genes_amp-Unnamed_16
Caption: Supplementary InformationSupplementary tables
Genes (11): FDXR TAS2R38 IRF4 LTC4S FSCN1 CTTN PLGRKT CSPG4 EXT1 EFNA3 EEF1A2

Column: srep07857-s2.xls-SI_02_SCNA_SNP_genes_amp-Unnamed_17
Caption: Supplementary InformationSupplementary tables
Genes (11): RIC1 EFNA4 CTSH MGAT1 ZNF12 FGF3 FOXJ1 GNAS PTN MAK GLI4

Column: srep07857-s2.xls-SI_02_SCNA_SNP_genes_amp-Unnamed_18
Caption: Supplementary InformationSupplementary tables
Genes (11): GML ENSA AKR1D1 PDCD1LG2 FGF4 GAA AIMP2 NPBWR2 ETFA MAPK9 NEDD9

Column: srep07857-s2.xls-SI_02_SCNA_SNP_genes_amp-Unnamed_19
Caption: Supplementary InformationSupplementary tables
Genes (11): FOLR1 FAH GALK1 SSBP1 MAFK FCGR1A GPR20 KCNB1 PROP1 NQO2 GLIS3

Column: srep07857-s2.xls-SI_02_SCNA_SNP_genes_amp-Unnamed_20
Caption: Supplementary InformationSupplementary tables
Genes (10): TBXAS1 PLPP6 FOLR2 FES GCGR MAD1L1 KCNG1 SERPINB6 GPT SLC34A1

Column: srep07857-s2.xls-SI_02_SCNA_SNP_genes_amp-Unnamed_21
Caption: Supplementary InformationSupplementary tables
Genes (10): EIF3B GRINA SNCB SERPINB9 IDH2 FOLR3 KCNQ2 ZYX UTS2R FDPS

Column: srep07857-s2.xls-SI_02_SCNA_SNP_genes_amp-Unnamed_22
Caption: Supplementary InformationSupplementary tables
Genes (10): TRIM24 CYTH3 HAS2 GPS1 FLG LRRC32 IDH3A LAMA5 ZNF354A RREB1

Column: srep07857-s2.xls-SI_02_SCNA_SNP_genes_amp-Unnamed_23
Caption: Supplementary InformationSupplementary tables
Genes (10): AP5Z1 IGF1R FMO5 MGAM MC3R GSTP1 SQSTM1 HSF1 SSR1 GRB2

Column: srep07857-s2.xls-SI_02_SCNA_SNP_genes_amp-Unnamed_24
Caption: Supplementary InformationSupplementary tables
Genes (10): GRIN2C GBA1 EIF3E TFAP2A IGHMBP2 PDLIM7 MYT1 DGKI IL16 KDELR2

Column: srep07857-s2.xls-SI_02_SCNA_SNP_genes_amp-Unnamed_25
Caption: Supplementary InformationSupplementary tables
Genes (9): ADAP1 KCNQ3 NFATC2 INPPL1 H3-3B IREB2 ADAMTS2 FAM131B TUBB2A

Column: srep07857-s2.xls-SI_02_SCNA_SNP_genes_amp-Unnamed_26
Caption: Supplementary InformationSupplementary tables
Genes (10): MAML1 MRPL58 KRTAP5-9 IQCE ISG20 NTSR1 RIPK1 TCAF1 GJA5 KCNS2

Column: srep07857-s2.xls-SI_02_SCNA_SNP_genes_amp-Unnamed_27
Caption: Supplementary InformationSupplementary tables
Genes (10): CLEC5A GFPT2 SUN1 LRP5 OPRL1 FOXK2 GJA8 LY6E MAN2A2 PRP4K

Column: srep07857-s2.xls-SI_02_SCNA_SNP_genes_amp-Unnamed_28
Caption: Supplementary InformationSupplementary tables
Genes (10): WIPI2 MKRN1 LY6H PCK1 ITGB4 IL6R MEF2A RACK1 GCM2 MAP6

Column: srep07857-s2.xls-SI_02_SCNA_SNP_genes_amp-Unnamed_29
Caption: Supplementary InformationSupplementary tables
Genes (10): MYO7A KCNJ2 RGS14 CDYL MATN2 INTS1 OR2F1 ILF2 MFGE8 PFDN4

Column: srep07857-s2.xls-SI_02_SCNA_SNP_genes_amp-Unnamed_30
Caption: Supplementary InformationSupplementary tables
Genes (10): MYC KCNJ16 IVL DENND2A PPP1R3D NMB LY86 EIF2AK1 BTNL3 NDUFC2

Column: srep07857-s2.xls-SI_02_SCNA_SNP_genes_amp-Unnamed_31
Caption: Supplementary InformationSupplementary tables
Genes (10): NDUFB9 NTRK3 KCNN3 HIPK2 NDUFV1 PSMA7 LMAN2 SNX8 EEF1E1 LGALS3BP

Column: srep07857-s2.xls-SI_02_SCNA_SNP_genes_amp-Unnamed_32
Caption: Supplementary InformationSupplementary tables
Genes (10): LLGL2 ECI2 ATP6V0A4 LMNA NDUFS8 FURIN PTGIS MGAT4B TONSL MRM2

Column: srep07857-s2.xls-SI_02_SCNA_SNP_genes_amp-Unnamed_33
Caption: Supplementary InformationSupplementary tables
Genes (8): NXPH1 MAFG FARS2 NUMA1 PTK6 B4GALT7 TAS2R3 PCSK6

Column: srep07857-s2.xls-SI_02_SCNA_SNP_genes_amp-Unnamed_34
Caption: Supplementary InformationSupplementary tables
Genes (10): GET4 RPP40 NPTX1 ODF1 PTPN1 OMP MCL1 PDE8A TAS2R4 RNF44

Column: srep07857-s2.xls-SI_02_SCNA_SNP_genes_amp-Unnamed_35
Caption: Supplementary InformationSupplementary tables
Genes (10): TBC1D9B LUC7L2 CCZ1 PLIN1 SMCP RPS21 P4HB FAM50B TNFRSF11B P2RY2

Column: srep07857-s2.xls-SI_02_SCNA_SNP_genes_amp-Unnamed_36
Caption: Supplementary InformationSupplementary tables
Genes (10): SNAI1 P2RY6 N4BP3 SLC35B3 MIOS MEF2D POLG MRPS33 ENPP2 PDE6G

Column: srep07857-s2.xls-SI_02_SCNA_SNP_genes_amp-Unnamed_37
Caption: Supplementary InformationSupplementary tables
Genes (10): MTX1 SRMS TBC1D7 PAK1 PSMA4 TAS2R5 MAP2K6 PLEC FAF2 RNF216

Column: srep07857-s2.xls-SI_02_SCNA_SNP_genes_amp-Unnamed_38
Caption: Supplementary InformationSupplementary tables
Genes (10): PRPSAP1 PTPN9 MUC1 ZNF346 POLR2K ZNF853 TRPV6 NRN1 STAU1 PDE2A

Column: srep07857-s2.xls-SI_02_SCNA_SNP_genes_amp-Unnamed_39
Caption: Supplementary InformationSupplementary tables
Genes (10): TMEM14C AURKA THAP12 MUC2 AGK CYP2W1 RASGRF1 TSPAN17 PYCR1 POU5F1B

Column: srep07857-s2.xls-SI_02_SCNA_SNP_genes_amp-Unnamed_40
Caption: Supplementary InformationSupplementary tables
Genes (10): NPR1 RAB6A TAF4 PTK2 DNAAF5 RCN2 GFOD1 OR4F3 PCYT2 TRPV5

Column: srep07857-s2.xls-SI_02_SCNA_SNP_genes_amp-Unnamed_41
Caption: Supplementary InformationSupplementary tables
Genes (8): ZC3HAV1 RAC3 ZDHHC4 PRELID1 PDZK1 ELOVL2 RLBP1 TCEA2

Column: srep07857-s2.xls-SI_02_SCNA_SNP_genes_amp-Unnamed_42
Caption: Supplementary InformationSupplementary tables
Genes (10): PI4KB RPS17 ZNF354C RPS3 PAK1IP1 DENND11 RFNG CHST12 RAD21 TFAP2C

Column: srep07857-s2.xls-SI_02_SCNA_SNP_genes_amp-Unnamed_43
Caption: Supplementary InformationSupplementary tables
Genes (10): PKLR TPD52L2 MRNIP RADIL SH3GL3 RPL8 EXOC2 THRSP RPL38 KIAA1549

Column: srep07857-s2.xls-SI_02_SCNA_SNP_genes_amp-Unnamed_44
Caption: Supplementary InformationSupplementary tables
Genes (10): UCP2 PRKAB2 PARP12 RPL30 WRNIP1 SNRPA1 DDX41 UBE2V1 MRPL12 PAPOLB

Column: srep07857-s2.xls-SI_02_SCNA_SNP_genes_amp-Unnamed_45
Caption: Supplementary InformationSupplementary tables
Genes (10): PSMB4 NR2F2 UCP3 SEC14L1 CREB3L2 ZNF217 ST3GAL1 C1GALT1 DUSP22 NOP16

Column: srep07857-s2.xls-SI_02_SCNA_SNP_genes_amp-Unnamed_46
Caption: Supplementary InformationSupplementary tables
Genes (9): IFT56 FAM20C RAE1 UVRAG UIMC1 SLA SECTM1 PSMD4 LYRM4

Column: srep07857-s2.xls-SI_02_SCNA_SNP_genes_amp-Unnamed_47
Caption: Supplementary InformationSupplementary tables
Genes (10): RBAK WNT11 AP3B2 RAB24 KDM7A SNTB1 SLC22A23 RAB13 SRSF2 BCAS1

Column: srep07857-s2.xls-SI_02_SCNA_SNP_genes_amp-Unnamed_48
Caption: Supplementary InformationSupplementary tables
Genes (10): INTS15 FAM193B ST8SIA2 SPAG1 BLOC1S5 PPFIA1 RFX5 SGSH SLC37A3 STX16

Column: srep07857-s2.xls-SI_02_SCNA_SNP_genes_amp-Unnamed_49
Caption: Supplementary InformationSupplementary tables
Genes (9): TXNDC5 MICALL2 TMED9 PEX11A SQLE TNFRSF6B FADD RIT1 SUMO2

Column: srep07857-s2.xls-SI_02_SCNA_SNP_genes_amp-Unnamed_50
Caption: Supplementary InformationSupplementary tables
Genes (10): RORC TMEM14B STK3 SOX9 DPM1 IQGAP1 CDHR2 ADCK2 FBXL18 AIP

Column: srep07857-s2.xls-SI_02_SCNA_SNP_genes_amp-Unnamed_51
Caption: Supplementary InformationSupplementary tables
Genes (10): VAPB TAF2 RPS27 PSTPIP1 SRP68 ZC3HAV1L NHP2 PITPNM1 RIOK1 TTYH3

Column: srep07857-s2.xls-SI_02_SCNA_SNP_genes_amp-Unnamed_52
Caption: Supplementary InformationSupplementary tables
Genes (9): S100A1 SSTR2 USP42 ADTRP RNF130 TESMIN TG B4GALT5 PRC1

Column: srep07857-s2.xls-SI_02_SCNA_SNP_genes_amp-Unnamed_53
Caption: Supplementary InformationSupplementary tables
Genes (10): KLF10 PSMG3 OR9A4 KIAA1191 FOXQ1 SPATA2 S100A2 SPCS2 TBCD SLC28A1

Column: srep07857-s2.xls-SI_02_SCNA_SNP_genes_amp-Unnamed_54
Caption: Supplementary InformationSupplementary tables
Genes (10): TIMP2 S100A3 OR9A2 ARHGEF17 HUS1B OSBPL2 CHLSN CLK4 HOMER2 TRHR

Column: srep07857-s2.xls-SI_02_SCNA_SNP_genes_amp-Unnamed_55
Caption: Supplementary InformationSupplementary tables
Genes (10): SOFU1 TK1 GAB2 CNOT6 TRPS1 ZNF592 SNRNP48 ATP9A S100A4 CARD11

Column: srep07857-s2.xls-SI_02_SCNA_SNP_genes_amp-Unnamed_56
Caption: Supplementary InformationSupplementary tables
Genes (9): ARFRP1 FCHSD2 GFUS TMEM139 S100A5 SV2B CBX4 TNRC18 NSD1

Column: srep07857-s2.xls-SI_02_SCNA_SNP_genes_amp-Unnamed_57
Caption: Supplementary InformationSupplementary tables
Genes (8): ARNT2 S100A6 OR2F2 GMCL2 RGS19 DNAH17 COL14A1 FGF19

Column: srep07857-s2.xls-SI_02_SCNA_SNP_genes_amp-Unnamed_58
Caption: Supplementary InformationSupplementary tables
Genes (10): KCNE3 GALR2 PRSS37 SYCP2 SNUPN YWHAZ RMND5B PHACTR1 ZFAND2A S100A7

Column: srep07857-s2.xls-SI_02_SCNA_SNP_genes_amp-Unnamed_59
Caption: Supplementary InformationSupplementary tables
Genes (10): IL18BP ZNF7 SPHK1 TSPAN3 ARFGEF2 BTNL8 COX19 SVOPL S100A8 SMIM13

Column: srep07857-s2.xls-SI_02_SCNA_SNP_genes_amp-Unnamed_60
Caption: Supplementary InformationSupplementary tables
Genes (10): DOK3 TCFL5 AP3S2 ZNF16 CDK2AP2 GLCCI1 SOCS3 PRSS58 SYCP2L S100A9

Column: srep07857-s2.xls-SI_02_SCNA_SNP_genes_amp-Unnamed_61
Caption: Supplementary InformationSupplementary tables
Genes (7): HMG20A PSCA TCIRG1 S100A10 SLC16A5 ZFP2 ADRM1

Column: srep07857-s2.xls-SI_02_SCNA_SNP_genes_amp-Unnamed_62
Caption: Supplementary InformationSupplementary tables
Genes (9): SEMA4B PXDC1 FZD6 RUFY1 OGFR S100A11 POLD3 SLC16A3 GPR146

Column: srep07857-s2.xls-SI_02_SCNA_SNP_genes_amp-Unnamed_63
Caption: Supplementary InformationSupplementary tables
Genes (9): SYNGR2 DIDO1 S100A12 STARD10 LY6D PRR7 AMZ1 CLEC2L CIB2

Column: srep07857-s2.xls-SI_02_SCNA_SNP_genes_amp-Unnamed_64
Caption: Supplementary InformationSupplementary tables
Genes (9): FAM217A OR4F16 CIB1 NEU3 HGS S100A13 TMEM184A JRK HRH3

Column: srep07857-s2.xls-SI_02_SCNA_SNP_genes_amp-Unnamed_65
Caption: Supplementary InformationSupplementary tables
Genes (9): MTHFS SLC9A8 BRAT1 TRIM7 CYTH1 SLCO2B1 SHC1 TMEM213 EIF3H

Column: srep07857-s2.xls-SI_02_SCNA_SNP_genes_amp-Unnamed_66
Caption: Supplementary InformationSupplementary tables
Genes (9): DGAT1 MXD3 SDK1 UBN2 ADNP NHERF1 SPRR1A MORF4L1 SHANK2

Column: srep07857-s2.xls-SI_02_SCNA_SNP_genes_amp-Unnamed_67
Caption: Supplementary InformationSupplementary tables
Genes (10): TAS2R39 THOC3 SPRR1B SPO11 FAM168A FOXK1 COG1 CAGE1 GPAA1 ABHD2

Column: srep07857-s2.xls-SI_02_SCNA_SNP_genes_amp-Unnamed_68
Caption: Supplementary InformationSupplementary tables
Genes (10): PRPF6 TRIM52 TAS2R40 ADAMTS7 SPRR2A MMD2 CHRDL2 MYLK4 CCN4 RECQL5

Column: srep07857-s2.xls-SI_02_SCNA_SNP_genes_amp-Unnamed_69
Caption: Supplementary InformationSupplementary tables
Genes (10): SPRR2B DAGLB SS18L1 ANAPC15 PHYKPL AKAP13 PGS1 TUBB2B TAS2R41 FOXH1

Column: srep07857-s2.xls-SI_02_SCNA_SNP_genes_amp-Unnamed_70
Caption: Supplementary InformationSupplementary tables
Genes (8): TSKU LMTK1 EBAG9 C6orf52 MTG2 CCZ1B CHSY1 UNC5A

Column: srep07857-s2.xls-SI_02_SCNA_SNP_genes_amp-Unnamed_71
Caption: Supplementary InformationSupplementary tables
Genes (9): C2CD3 RECQL4 PSMG4 SLC29A4 TRIM41 TMEM94 SPRR2D TBC1D2B GMEB2

Column: srep07857-s2.xls-SI_02_SCNA_SNP_genes_amp-Unnamed_72
Caption: Supplementary InformationSupplementary tables
Genes (8): RSPH10B MESD COL23A1 EIF4A3 SPRR2E TCAF2 LRRC14 TENM4

Column: srep07857-s2.xls-SI_02_SCNA_SNP_genes_amp-Unnamed_73
Caption: Supplementary InformationSupplementary tables
Genes (8): SPRR2F SCGB3A1 MYEOV ACSBG1 EMC2 MOCS3 TAS2R60 ALYREF

Column: srep07857-s2.xls-SI_02_SCNA_SNP_genes_amp-Unnamed_74
Caption: Supplementary InformationSupplementary tables
Genes (10): RIMS2 ABCA10 CTAGE6 UNCX GPRIN1 SPRR2G ERVFRD-1 MINAR1 SLCO4A1 AAMDC

Column: srep07857-s2.xls-SI_02_SCNA_SNP_genes_amp-Unnamed_75
Caption: Supplementary InformationSupplementary tables
Genes (10): OR6V1 SPRR3 GAL SYNM PPP1R3G COL28A1 BAIAP2 ZNF354B MTSS1 STMN3

Column: srep07857-s2.xls-SI_02_SCNA_SNP_genes_amp-Unnamed_76
Caption: Supplementary InformationSupplementary tables
Genes (8): PRELID3B ZNF623 KLRG2 SSR2 KMT5B ATP5PD OR2Y1 TMED3

Column: srep07857-s2.xls-SI_02_SCNA_SNP_genes_amp-Unnamed_77
Caption: Supplementary InformationSupplementary tables
Genes (9): NELFCD ST6GALNAC2 BTNL9 ELFN1 WASHC5 COA4 VPS72 TMEM170B SEC11A

Column: srep07857-s2.xls-SI_02_SCNA_SNP_genes_amp-Unnamed_78
Caption: Supplementary InformationSupplementary tables
Genes (7): HIGD2A RTF2 THBS3 GRID2IP PPME1 GSTK1 HHLA1

Column: srep07857-s2.xls-SI_02_SCNA_SNP_genes_amp-Unnamed_79
Caption: Supplementary InformationSupplementary tables
Genes (7): SIN3A CD300C CABP2 RTEL1 TCHH TRIB1 RAB19

Column: srep07857-s2.xls-SI_02_SCNA_SNP_genes_amp-Unnamed_80
Caption: Supplementary InformationSupplementary tables
Genes (7): CTAGE15 RAB40B FBXO22 TPM3 MRPL48 SOX18 RIDA

Column: srep07857-s2.xls-SI_02_SCNA_SNP_genes_amp-Unnamed_81
Caption: Supplementary InformationSupplementary tables
Genes (9): WEE2 PMS2 RSF1 VPS33B YTHDF1 CD300A CCT3 EIF4E1B NDRG1

Column: srep07857-s2.xls-SI_02_SCNA_SNP_genes_amp-Unnamed_82
Caption: Supplementary InformationSupplementary tables
Genes (7): RASGEF1C MRPL46 C11orf24 LIME1 TMC6 COLEC10 TUFT1

Column: srep07857-s2.xls-SI_02_SCNA_SNP_genes_amp-Unnamed_84
Caption: Supplementary InformationSupplementary tables
Genes (7): GGA3 GID8 H2AC18 SLCO3A1 POP1 ARL10 ANO1

Column: srep07857-s2.xls-SI_02_SCNA_SNP_genes_amp-Unnamed_85
Caption: Supplementary InformationSupplementary tables
Genes (7): SCAPER H2AC20 JMJD6 NADSYN1 PTP4A3 PCMTD2 OR2V2

Column: srep07857-s2.xls-SI_02_SCNA_SNP_genes_amp-Unnamed_86
Caption: Supplementary InformationSupplementary tables
Genes (7): EXOC7 MRGBP RNF139 H2BC21 ZNF454 OCM HDGFL3

Column: srep07857-s2.xls-SI_02_SCNA_SNP_genes_amp-Unnamed_87
Caption: Supplementary InformationSupplementary tables
Genes (5): ZHX1 NGRN PPP6R3 ABCA5 H4C14

Column: srep07857-s2.xls-SI_02_SCNA_SNP_genes_amp-Unnamed_88
Caption: Supplementary InformationSupplementary tables
Genes (7): RNF121 KCTD2 RHCG RSPH10B2 RBM38 PUF60 PIP5K1A

Column: srep07857-s2.xls-SI_02_SCNA_SNP_genes_amp-Unnamed_89
Caption: Supplementary InformationSupplementary tables
Genes (7): WBP2 ZHX2 BTBD1 ANXA9 PFN3 BCAS4 ACER3

Column: srep07857-s2.xls-SI_02_SCNA_SNP_genes_amp-Unnamed_90
Caption: Supplementary InformationSupplementary tables
Genes (7): EMSY CDC42EP4 ITGA10 DDX27 ZNF879 DENND3 TM6SF1

Column: srep07857-s2.xls-SI_02_SCNA_SNP_genes_amp-Unnamed_91
Caption: Supplementary InformationSupplementary tables
Genes (7): ZFP64 ADAM15 FSCN2 ZFAND6 SIMC1 ZC3H3 USP35

Column: srep07857-s2.xls-SI_02_SCNA_SNP_genes_amp-Unnamed_92
Caption: Supplementary InformationSupplementary tables
Genes (6): KRTAP5-8 EFR3A PEX11B ARFGAP1 RBAK-RBAKDN NAT9

Column: srep07857-s2.xls-SI_02_SCNA_SNP_genes_amp-Unnamed_93
Caption: Supplementary InformationSupplementary tables
Genes (6): ARC PLEKHB1 SELENBP1 DOK5 NARF ZSCAN2

Column: srep07857-s2.xls-SI_02_SCNA_SNP_genes_amp-Unnamed_94
Caption: Supplementary InformationSupplementary tables
Genes (6): KCTD14 RNF114 SAP30BP DET1 BOP1 PRPF3

Column: srep07857-s2.xls-SI_02_SCNA_SNP_genes_amp-Unnamed_95
Caption: Supplementary InformationSupplementary tables
Genes (6): SLC2A4RG ARHGEF2 ZFPM2 NT5C LINS1 ALG8

Column: srep07857-s2.xls-SI_02_SCNA_SNP_genes_amp-Unnamed_96
Caption: Supplementary InformationSupplementary tables
Genes (7): NARS2 SEC22B CDR2L ZFP62 SCRIB PMEPA1 FANCI

Column: srep07857-s2.xls-SI_02_SCNA_SNP_genes_amp-Unnamed_97
Caption: Supplementary InformationSupplementary tables
Genes (7): CASS4 CHD1L MRPS7 MOGAT2 IMP3 CBY3 DNAAF11

Column: srep07857-s2.xls-SI_02_SCNA_SNP_genes_amp-Unnamed_98
Caption: Supplementary InformationSupplementary tables
Genes (6): PDE4DIP DCAF13 SALL4 PAAF1 JPT1 DNAJA4

Column: srep07857-s2.xls-SI_02_SCNA_SNP_genes_amp-Unnamed_99
Caption: Supplementary InformationSupplementary tables
Genes (6): SLC25A44 GDPD5 MCTP2 ZNFX1 DCXR RNF19A

Column: srep07857-s2.xls-SI_02_SCNA_SNP_genes_amp-Unnamed_100
Caption: Supplementary InformationSupplementary tables
Genes (6): SELENOS CLPB SETDB1 RGS22 ANAPC11 RAB22A

Column: srep07857-s2.xls-SI_02_SCNA_SNP_genes_amp-Unnamed_101
Caption: Supplementary InformationSupplementary tables
Genes (6): UBAP2L FBXL6 SIRT7 MESP1 ZNF512B UNC93B1

Column: srep07857-s2.xls-SI_02_SCNA_SNP_genes_amp-Unnamed_102
Caption: Supplementary InformationSupplementary tables
Genes (6): SV2A OR4F29 UNC45A SDK2 DGAT2 PREX1

Column: srep07857-s2.xls-SI_02_SCNA_SNP_genes_amp-Unnamed_103
Caption: Supplementary InformationSupplementary tables
Genes (6): SLC38A12 OPLAH RGMA RELT DENND4B COL20A1

Column: srep07857-s2.xls-SI_02_SCNA_SNP_genes_amp-Unnamed_104
Caption: Supplementary InformationSupplementary tables
Genes (6): RBM8A ATG16L2 PABPC1 CDH26 WDR93 MTNAP1

Column: srep07857-s2.xls-SI_02_SCNA_SNP_genes_amp-Unnamed_105
Caption: Supplementary InformationSupplementary tables
Genes (6): CCDC40 SCAMP3 ACY3 SLC17A9 ADAMTSL3 KCNV1

Column: srep07857-s2.xls-SI_02_SCNA_SNP_genes_amp-Unnamed_106
Caption: Supplementary InformationSupplementary tables
Genes (5): MTBP CEMIP SF3B4 NPLOC4 INTS4

Column: srep07857-s2.xls-SI_02_SCNA_SNP_genes_amp-Unnamed_107
Caption: Supplementary InformationSupplementary tables
Genes (5): ST6GALNAC1 AGO2 FAM217B ALPK3 PIAS3

Column: srep07857-s2.xls-SI_02_SCNA_SNP_genes_amp-Unnamed_108
Caption: Supplementary InformationSupplementary tables
Genes (6): HAX1 GPRC5C FNDC11 MRGPRD ABHD17C COMMD5

Column: srep07857-s2.xls-SI_02_SCNA_SNP_genes_amp-Unnamed_109
Caption: Supplementary InformationSupplementary tables
Genes (5): WDR45B TLNRD1 MRPL13 PPDPF MRGPRF

Column: srep07857-s2.xls-SI_02_SCNA_SNP_genes_amp-Unnamed_110
Caption: Supplementary InformationSupplementary tables
Genes (6): ARAP1 KLHL25 CBX8 BIRC7 SEMA6C ATAD2

Column: srep07857-s2.xls-SI_02_SCNA_SNP_genes_amp-Unnamed_111
Caption: Supplementary InformationSupplementary tables
Genes (5): NPEPL1 MIF4GD POLR3C CPEB1 XRRA1

Column: srep07857-s2.xls-SI_02_SCNA_SNP_genes_amp-Unnamed_112
Caption: Supplementary InformationSupplementary tables
Genes (6): B3GNT6 TXNIP CASKIN2 AEN DNAJC5 CPSF1

Column: srep07857-s2.xls-SI_02_SCNA_SNP_genes_amp-Unnamed_113
Caption: Supplementary InformationSupplementary tables
Genes (6): PMVK TUBB1 LRP12 RPTOR CRTC3 MRPL21

Column: srep07857-s2.xls-SI_02_SCNA_SNP_genes_amp-Unnamed_114
Caption: Supplementary InformationSupplementary tables
Genes (6): ZBP1 TPCN2 BAHCC1 RRM2B ISL2 ENTREP3

Column: srep07857-s2.xls-SI_02_SCNA_SNP_genes_amp-Unnamed_115
Caption: Supplementary InformationSupplementary tables
Genes (6): USP36 JTB TTC23 GDPD4 ZFTRAF1 CABLES2

Column: srep07857-s2.xls-SI_02_SCNA_SNP_genes_amp-Unnamed_116
Caption: Supplementary InformationSupplementary tables
Genes (6): PARD6B RNF213 LTO1 MTMR11 MRPS11 ASAP1

Column: srep07857-s2.xls-SI_02_SCNA_SNP_genes_amp-Unnamed_117
Caption: Supplementary InformationSupplementary tables
Genes (5): FAM135B TNRC6C ZGPAT LRTOMT MLLT11

Column: srep07857-s2.xls-SI_02_SCNA_SNP_genes_amp-Unnamed_118
Caption: Supplementary InformationSupplementary tables
Genes (6): PHF20L1 SLC25A19 SLC27A3 LRRK1 HELZ2 DEFB108B

Column: srep07857-s2.xls-SI_02_SCNA_SNP_genes_amp-Unnamed_119
Caption: Supplementary InformationSupplementary tables
Genes (6): ZNF706 RNF169 UBE2O MIMS2 PEAK1 TDRKH

Column: srep07857-s2.xls-SI_02_SCNA_SNP_genes_amp-Unnamed_120
Caption: Supplementary InformationSupplementary tables
Genes (5): NUDT8 PHACTR3 CD160 VPS28 DUS1L

Column: srep07857-s2.xls-SI_02_SCNA_SNP_genes_amp-Unnamed_121
Caption: Supplementary InformationSupplementary tables
Genes (6): CELF3 HGH1 BHLHE23 FN3K AQP11 TM2D3

Column: srep07857-s2.xls-SI_02_SCNA_SNP_genes_amp-Unnamed_122
Caption: Supplementary InformationSupplementary tables
Genes (6): KCNK9 NKAIN4 PMF1 DNAI2 P4HA3 SKIC8

Column: srep07857-s2.xls-SI_02_SCNA_SNP_genes_amp-Unnamed_123
Caption: Supplementary InformationSupplementary tables
Genes (6): STARD5 PGM2L1 VPS45 TSHZ2 ENGASE THEM6

Column: srep07857-s2.xls-SI_02_SCNA_SNP_genes_amp-Unnamed_124
Caption: Supplementary InformationSupplementary tables
Genes (5): CIMIP1 KHDC4 KLHL35 MRPL38 UBR5

Column: srep07857-s2.xls-SI_02_SCNA_SNP_genes_amp-Unnamed_125
Caption: Supplementary InformationSupplementary tables
Genes (5): ASPSCR1 POGZ RAMAC ZNF831 CYRIB

Column: srep07857-s2.xls-SI_02_SCNA_SNP_genes_amp-Unnamed_126
Caption: Supplementary InformationSupplementary tables
Genes (5): AZIN1 CARD14 KCTD21 SYT11 MEX3B

Column: srep07857-s2.xls-SI_02_SCNA_SNP_genes_amp-Unnamed_127
Caption: Supplementary InformationSupplementary tables
Genes (6): LINGO1 OR2AT4 RPRD2 CHRAC1 GATA5 MFSD11

Column: srep07857-s2.xls-SI_02_SCNA_SNP_genes_amp-Unnamed_128
Caption: Supplementary InformationSupplementary tables
Genes (6): CYBC1 EXOSC4 TBX10 ZBTB46 SMG5 WDR73

Column: srep07857-s2.xls-SI_02_SCNA_SNP_genes_amp-Unnamed_129
Caption: Supplementary InformationSupplementary tables
Genes (6): GCNT7 ARMC7 SNAPIN DNAJB13 LY6K TICRR

Column: srep07857-s2.xls-SI_02_SCNA_SNP_genes_amp-Unnamed_130
Caption: Supplementary InformationSupplementary tables
Genes (6): RUSC1 CBLN4 RCCD1 TYW2 KRTAP5-10 CHMP6

Column: srep07857-s2.xls-SI_02_SCNA_SNP_genes_amp-Unnamed_131
Caption: Supplementary InformationSupplementary tables
Genes (5): OXR1 CTCFL CA14 RHBDF2 LIPT2

Column: srep07857-s2.xls-SI_02_SCNA_SNP_genes_amp-Unnamed_132
Caption: Supplementary InformationSupplementary tables
Genes (5): ARRDC4 FN3KRP NTAQ1 NBPF14 SAMD10

Column: srep07857-s2.xls-SI_02_SCNA_SNP_genes_amp-Unnamed_135
Caption: Supplementary InformationSupplementary tables
Genes (5): SYBU C15orf40 LCE2B NUP85 RIPOR3

Column: srep07857-s2.xls-SI_02_SCNA_SNP_genes_amp-Unnamed_136
Caption: Supplementary InformationSupplementary tables
Genes (6): TARS3 RBBP8NL SLC39A1 GSDMC MYO15B KRTAP5-7

Column: srep07857-s2.xls-SI_02_SCNA_SNP_genes_amp-Unnamed_137
Caption: Supplementary InformationSupplementary tables
Genes (5): ENY2 RNF115 KRTAP5-11 LRRC28 FAAP100

Column: srep07857-s2.xls-SI_02_SCNA_SNP_genes_amp-Unnamed_139
Caption: Supplementary InformationSupplementary tables
Genes (5): AGBL1 TMOD4 QRICH2 LSM14B SLC45A4

Column: srep07857-s2.xls-SI_02_SCNA_SNP_genes_amp-Unnamed_140
Caption: Supplementary InformationSupplementary tables
Genes (5): CERS2 CBX2 HYKK APCDD1L ZFAT

Column: srep07857-s2.xls-SI_02_SCNA_SNP_genes_amp-Unnamed_141
Caption: Supplementary InformationSupplementary tables
Genes (5): LKAAEAR1 VCF1 WHAMM ZNF250 CRNN

Column: srep07857-s2.xls-SI_02_SCNA_SNP_genes_amp-Unnamed_144
Caption: Supplementary InformationSupplementary tables
Genes (5): APH1A C8orf33 C20orf204 LYSMD4 UNK

Column: srep07857-s2.xls-SI_02_SCNA_SNP_genes_amp-Unnamed_149
Caption: Supplementary InformationSupplementary tables
Genes (5): DPM3 MESP2 SLC52A2 CYGB PEDS1

Column: srep07857-s2.xls-SI_02_SCNA_SNP_genes_amp-Unnamed_150
Caption: Supplementary InformationSupplementary tables
Genes (5): PEDS1-UBE2V1 MRPS21 RNF157 GSDMD SPATS1

Column: srep07857-s2.xls-SI_02_SCNA_SNP_genes_amp-Unnamed_151
Caption: Supplementary InformationSupplementary tables
Genes (5): NIPAL2 NRG4 FAM209B C1QTNF1 ADAMTSL4

Column: srep07857-s2.xls-SI_03_SCNA_LowPass_genes_amp-Unnamed_5
Caption: Supplementary InformationSupplementary tables
Genes (8): SEMA5A CCND1 MITF ACO2 CPM ACTB BCL9 ATP5F1E

Column: srep07857-s2.xls-SI_03_SCNA_LowPass_genes_amp-Unnamed_6
Caption: Supplementary InformationSupplementary tables
Genes (7): ADSL BMP7 GNA12 CPT1A FCGR1A MDM2 CCT5

Column: srep07857-s2.xls-SI_03_SCNA_LowPass_genes_amp-Unnamed_7
Caption: Supplementary InformationSupplementary tables
Genes (6): TAS2R1 DHCR7 EP300 GPER1 CDH4 RAP1B

Column: srep07857-s2.xls-SI_03_SCNA_LowPass_genes_amp-Unnamed_8
Caption: Supplementary InformationSupplementary tables
Genes (7): CEBPB ATPSCKMT SLC35E3 XRCC6 ICA1 CTTN FMO5

Column: srep07857-s2.xls-SI_03_SCNA_LowPass_genes_amp-Unnamed_9
Caption: Supplementary InformationSupplementary tables
Genes (7): FGF3 CMBL LFNG MCHR1 NUP107 GJA5 CHRNA4

Column: srep07857-s2.xls-SI_03_SCNA_LowPass_genes_amp-Unnamed_10
Caption: Supplementary InformationSupplementary tables
Genes (5): GJA8 NUDT1 COL9A3 PMM1 FGF4

Column: srep07857-s2.xls-SI_03_SCNA_LowPass_genes_amp-Unnamed_11
Caption: Supplementary InformationSupplementary tables
Genes (5): IGHMBP2 RANGAP1 PDGFA HMGCS2 CSE1L

Column: srep07857-s2.xls-SI_03_SCNA_LowPass_genes_amp-Unnamed_12
Caption: Supplementary InformationSupplementary tables
Genes (5): HSD3B1 KRTAP5-9 ST13 PMS2 CSTF1

Column: srep07857-s2.xls-SI_03_SCNA_LowPass_genes_amp-Unnamed_13
Caption: Supplementary InformationSupplementary tables
Genes (5): TEF CTSZ HSD3B2 PRKAR1B PPFIA1

Column: srep07857-s2.xls-SI_03_SCNA_LowPass_genes_amp-Unnamed_14
Caption: Supplementary InformationSupplementary tables
Genes (5): FADD RAC1 CYP24A1 NOTCH2 RBX1

Column: srep07857-s2.xls-SI_03_SCNA_LowPass_genes_amp-Unnamed_15
Caption: Supplementary InformationSupplementary tables
Genes (5): RPA3 PDZK1 FGF19 SLC25A17 EDN3

Column: srep07857-s2.xls-SI_03_SCNA_LowPass_genes_amp-Unnamed_16
Caption: Supplementary InformationSupplementary tables
Genes (5): PRKAB2 SHANK2 FSCN1 TOB2 EEF1A2

Column: srep07857-s2.xls-SI_03_SCNA_LowPass_genes_amp-Unnamed_17
Caption: Supplementary InformationSupplementary tables
Genes (5): GNAS H2AC18 ZNF12 TNRC6B MYEOV

Column: srep07857-s2.xls-SI_03_SCNA_LowPass_genes_amp-Unnamed_18
Caption: Supplementary InformationSupplementary tables
Genes (5): ZC3H7B NPBWR2 H2AC20 ANO1 AIMP2

Column: srep07857-s2.xls-SI_03_SCNA_LowPass_genes_amp-Unnamed_19
Caption: Supplementary InformationSupplementary tables
Genes (5): H2BC21 NADSYN1 CSDC2 KCNB1 MAFK

Column: srep07857-s2.xls-SI_03_SCNA_LowPass_genes_amp-Unnamed_21
Caption: Supplementary InformationSupplementary tables
Genes (5): EIF3B RNF121 KCNQ2 SGSM3 ITGA10

Column: srep07857-s2.xls-SI_03_SCNA_LowPass_genes_amp-Unnamed_22
Caption: Supplementary InformationSupplementary tables
Genes (5): PEX11B LAMA5 CYTH3 KRTAP5-8 MRTFA
